Paper: PMC11042960 (part 1 of 3)
Gene lists read by software from the paper's tables and supplementary files (Rummagene). Names were converted to human gene symbols, whatever the organism studied; row order is not kept.

Column: aging-16-205711-s002.pdf-0-Protein
Genes (11): AARSD1, ABHD14B, ABL1, ACAA1, ACAN, ACE2, ACOX1, ACP5, ACP6, ACTA2, ACVRL1

Column: aging-16-205711-s002.pdf-1-ACVRL1
Genes (9): ACVRL1, ACY1, ADA, ADA2, ADAM15, ADAM22, ADAM23, ADAM8, ADAMTS13

Column: aging-16-205711-s002.pdf-2-ADAMTS13
Genes (8): ADAMTS13, ADAMTS15, ADAMTS16, ADAMTS8, ADGRB3, ADGRE2, ADGRE5, ADGRG1

Column: aging-16-205711-s002.pdf-3-ADGRG1
Genes (6): ADGRG1, ADGRG2, ADH4, ADM, AFP, AGER

Column: aging-16-205711-s002.pdf-4-AGER
Genes (8): AGER, AGR2, AGR3, AGRN, AGRP, AGXT, AHCY, AHSP

Column: aging-16-205711-s002.pdf-5-AHSP
Genes (13): AHSP, AIF1, AIFM1, AKR1B1, AKR1C4, AKT1S1, AKT3, ALCAM, ALDH1A1, ALDH3A1, ALPP, AMBN, AMBP

Column: aging-16-205711-s002.pdf-6-AMBP
Genes (7): AMBP, AMIGO2, AMN, AMY2A, AMY2B, ANG, ANGPT1

Column: aging-16-205711-s002.pdf-7-ANGPT1
Genes (9): ANGPT1, ANGPT2, ANGPTL1, ANGPTL2, ANGPTL3, ANGPTL4, ANGPTL7, ANKRD54, ANPEP

Column: aging-16-205711-s002.pdf-8-ANPEP
Genes (13): ANXA10, ANXA11, ANXA3, ANXA4, ANXA5, AOC1, AOC3, APBB1IP, APEX1, APLP1, APOH, APOM, APP

Column: aging-16-205711-s002.pdf-9-APP
Genes (9): APP, APRT, AREG, ARG1, ARHGAP1, ARHGAP25, ARSA, ARSB, ART3

Column: aging-16-205711-s002.pdf-10-ART3
Genes (12): ART3, ARTN, ASAH2, ASGR1, ATF2, ATG4A, ATOX1, ATP5IF1, ATP6AP2, ATP6V1D, ATP6V1F, ATXN10

Column: aging-16-205711-s002.pdf-11-ATXN10
Genes (13): AXIN1, AXL, AZU1, B4GALT1, B4GAT1, BACH1, BAG3, BAG6, BAIAP2, BAMBI, BANK1, BAX, BCAM

Column: aging-16-205711-s002.pdf-12-BCAM
Genes (8): BCAM, BCAN, BCL2L11, BCR, BGN, BID, BIN2, BIRC2

Column: aging-16-205711-s002.pdf-13-BIRC2
Genes (7): BIRC2, BLMH, BLVRB, BMP4, BMP6, BOC, BPIFB1

Column: aging-16-205711-s002.pdf-14-BPIFB1
Genes (9): BPIFB1, BRK1, BSG, BST1, BST2, BTC, BTN2A1, BTN3A2, C19orf12

Column: aging-16-205711-s002.pdf-15-C19orf12
Genes (9): C19orf12, C1QA, C1QTNF1, C2, C2CD2L, C4BPB, CA1, CA11, CA12

Column: aging-16-205711-s002.pdf-16-CA12
Genes (9): CA12, CA13, CA14, CA2, CA3, CA4, CA5A, CA6, CA9

Column: aging-16-205711-s002.pdf-17-CA9
Genes (14): CALB1, CALB2, CALCA, CALCOCO1, CAMKK1, CANT1, CAPG, CARHSP1, CASP1, CASP10, CASP2, CASP3, CASP8, CBLIF

Column: aging-16-205711-s002.pdf-18-CBLIF
Genes (8): CBLIF, CBLN4, CC2D1A, CCDC80, CCL11, CCL13, CCL14, CCL15

Column: aging-16-205711-s002.pdf-19-CCL15
Genes (8): CCL15, CCL16, CCL17, CCL18, CCL19, CCL2, CCL20, CCL21

Column: aging-16-205711-s002.pdf-20-CCL21
Genes (6): CCL21, CCL22, CCL23, CCL24, CCL25, CCL26

Column: aging-16-205711-s002.pdf-21-CCL26
Genes (6): CCL26, CCL27, CCL28, CCL3, CCL4, CCL5

Column: aging-16-205711-s002.pdf-22-CCL5
Genes (7): CCL5, CCL7, CCL8, CCN1, CCN2, CCN3, CCN4

Column: aging-16-205711-s002.pdf-23-CCN4
Genes (7): CCN4, CCN5, CCS, CD109, CD14, CD160, CD163

Column: aging-16-205711-s002.pdf-24-CD163
Genes (6): CD163, CD164, CD177, CD1C, CD200, CD200R1

Column: aging-16-205711-s002.pdf-25-CD200R1
Genes (5): CD200R1, CD207, CD209, CD22, CD244

Column: aging-16-205711-s002.pdf-26-CD244
Genes (7): CD244, CD27, CD274, CD276, CD28, CD2AP, CD300C

Column: aging-16-205711-s002.pdf-27-CD300C
Genes (5): CD300C, CD300E, CD300LF, CD300LG, CD302

Column: aging-16-205711-s002.pdf-28-CD33
Genes (8): CD33, CD34, CD38, CD4, CD40, CD40LG, CD46, CD48

Column: aging-16-205711-s002.pdf-29-CD48
Genes (7): CD48, CD5, CD55, CD58, CD59, CD6, CD63

Column: aging-16-205711-s002.pdf-30-CD63
Genes (6): CD63, CD69, CD70, CD74, CD79B, CD83

Column: aging-16-205711-s002.pdf-31-CD83
Genes (9): CD83, CD84, CD8A, CD93, CD99, CD99L2, CDC27, CDC37, CDCP1

Column: aging-16-205711-s002.pdf-32-CDH1
Genes (6): CDH1, CDH15, CDH17, CDH2, CDH3, CDH5

Column: aging-16-205711-s002.pdf-33-CDH5
Genes (10): CDH5, CDH6, CDHR1, CDHR2, CDHR5, CDKN1A, CDKN2D, CDNF, CDON, CDSN

Column: aging-16-205711-s002.pdf-34-CDSN
Genes (8): CDSN, CEACAM1, CEACAM21, CEACAM3, CEACAM5, CEACAM8, CEBPB, CELA3A

Column: aging-16-205711-s002.pdf-35-CELA3A
Genes (7): CELA3A, CEP20, CEP43, CEP85, CERT1, CES1, CES2

Column: aging-16-205711-s002.pdf-36-CES3
Genes (10): CES3, CETN2, CFC1, CGA, CGREF1, CHAC2, CHGB, CHI3L1, CHIT1, CHL1

Column: aging-16-205711-s002.pdf-38-CLEC10A
Genes (7): CLEC10A, CLEC11A, CLEC14A, CLEC1A, CLEC1B, CLEC4A, CLEC4C

Column: aging-16-205711-s002.pdf-40-CLEC5A
Genes (12): CLEC5A, CLEC6A, CLEC7A, CLIP2, CLMP, CLPS, CLSPN, CLSTN1, CLSTN2, CLTA, CLUL1, CNDP1

Column: aging-16-205711-s002.pdf-41-CNDP1
Genes (8): CNDP1, CNPY2, CNPY4, CNST, CNTN1, CNTN2, CNTN3, CNTN4

Column: aging-16-205711-s002.pdf-42-CNTN4
Genes (9): CNTN4, CNTN5, CNTNAP2, COL18A1, COL1A1, COL4A1, COL6A3, COL9A1, COLEC12

Column: aging-16-205711-s002.pdf-43-COLEC12
Genes (7): COMP, COMT, CORO1A, COX5B, CPA1, CPA2, CPB1

Column: aging-16-205711-s002.pdf-44-CPB1
Genes (6): CPB1, CPE, CPM, CPPED1, CPVL, CPXM1

Column: aging-16-205711-s002.pdf-45-CPXM1
Genes (5): CPXM1, CR2, CRACR2A, CRADD, CREG1

Column: aging-16-205711-s002.pdf-47-CRHBP
Genes (8): CRIM1, CRIP2, CRISP2, CRKL, CRLF1, CRNN, CRTAC1, CRTAM

Column: aging-16-205711-s002.pdf-48-CRTAM
Genes (8): CRTAM, CSF1, CSF2RA, CSF3, CST3, CST5, CST6, CST7

Column: aging-16-205711-s002.pdf-49-CST7
Genes (7): CST7, CSTB, CTF1, CTRB1, CTRC, CTSB, CTSC

Column: aging-16-205711-s002.pdf-50-CTSC
Genes (6): CTSC, CTSD, CTSF, CTSH, CTSL, CTSO

Column: aging-16-205711-s002.pdf-51-CTSO
Genes (6): CTSO, CTSS, CTSV, CTSZ, CX3CL1, CXADR

Column: aging-16-205711-s002.pdf-52-CXADR
Genes (8): CXADR, CXCL1, CXCL10, CXCL11, CXCL12, CXCL13, CXCL14, CXCL16

Column: aging-16-205711-s002.pdf-53-CXCL16
Genes (9): CXCL16, CXCL17, CXCL3, CXCL5, CXCL6, CXCL8, CXCL9, DAB2, DAG1

Column: aging-16-205711-s002.pdf-54-DAG1
Genes (12): DAG1, DAPP1, DARS1, DBI, DBNL, DCBLD2, DCN, DCTN1, DCTN2, DCTN6, DCTPP1, DCXR

Column: aging-16-205711-s002.pdf-56-DFFA
Genes (8): DFFA, DIABLO, DKK1, DKK3, DKK4, DKKL1, DLK1, DLL1

Column: aging-16-205711-s002.pdf-57-DLL1
Genes (12): DLL1, DNAJA2, DNAJB1, DNAJB8, DNER, DNMBP, DNPH1, DOK2, DPEP1, DPEP2, DPP10, DPP4

Column: aging-16-205711-s002.pdf-58-DPP6
Genes (8): DPP6, DPP7, DPT, DPY30, DRAXIN, DRG2, DSC2, DSG2

Column: aging-16-205711-s002.pdf-59-DSG2
Genes (5): DSG2, DSG3, DSG4, DTX3, DUSP3

Column: aging-16-205711-s002.pdf-61-EDAR
Genes (8): EDAR, EDIL3, EFEMP1, EFNA1, EFNA4, EGF, EGFL7, EGFR

Column: aging-16-205711-s002.pdf-62-EGFR
Genes (11): EGFR, EGLN1, EIF4B, EIF4G1, ELOA, ENAH, ENG, ENO1, ENO2, ENPP2, ENPP5

Column: aging-16-205711-s002.pdf-63-ENPP5
Genes (7): ENPP5, ENPP7, ENTPD2, ENTPD5, ENTPD6, EPCAM, EPHA1

Column: aging-16-205711-s002.pdf-64-EPHA1
Genes (9): EPHA1, EPHA2, EPHB4, EPHB6, EPHX2, EPO, EPS8L2, ERBB2, ERBB3

Column: aging-16-205711-s002.pdf-65-ERBB3
Genes (7): ERBB3, ERBB4, ERBIN, EREG, ERP44, ESAM, ESM1

Column: aging-16-205711-s002.pdf-66-ESM1
Genes (7): ESM1, EZR, F11R, F2R, F3, F7, F9

Column: aging-16-205711-s002.pdf-67-F9
Genes (10): FABP1, FABP2, FABP4, FABP5, FABP6, FABP9, FADD, FAM3B, FAM3C, FAP

Column: aging-16-205711-s002.pdf-68-FAS
Genes (5): FAS, FASLG, FBP1, FCAR, FCER2

Column: aging-16-205711-s002.pdf-69-FCER2
Genes (6): FCER2, FCGR2A, FCGR2B, FCGR3B, FCN2, FCRL1

Column: aging-16-205711-s002.pdf-71-FCRL5
Genes (11): FCRL6, FCRLB, FEN1, FES, FETUB, FGF19, FGF2, FGF21, FGF23, FGF5, FGFBP1

Column: aging-16-205711-s002.pdf-72-FGFBP1
Genes (11): FGFBP1, FGFR2, FGR, FHIT, FIS1, FKBP1B, FKBP4, FKBP5, FKBP7, FLI1, FLRT2

Column: aging-16-205711-s002.pdf-73-FLRT2
Genes (5): FLT1, FLT3, FLT3LG, FLT4, FOLR1

Column: aging-16-205711-s002.pdf-74-FOLR1
Genes (9): FOLR1, FOLR2, FOLR3, FOXO1, FOXO3, FRZB, FST, FSTL3, FUCA1

Column: aging-16-205711-s002.pdf-75-FUCA1
Genes (8): FUCA1, FURIN, FUS, FUT8, FXN, FXYD5, FYB1, GAL

Column: aging-16-205711-s002.pdf-76-GAL
Genes (6): GAL, GALNT10, GALNT2, GALNT3, GALNT7, GAS6

Column: aging-16-205711-s002.pdf-77-GAS6
Genes (9): GAS6, GBP2, GBP4, GCG, GCNT1, GDF15, GDF2, GDNF, GFAP

Column: aging-16-205711-s002.pdf-78-GFAP
Genes (7): GFAP, GFER, GFRA1, GFRA2, GFRA3, GGH, GGT1

Column: aging-16-205711-s002.pdf-79-GGT1
Genes (12): GGT1, GGT5, GHRL, GKN1, GLB1, GLO1, GLOD4, GLRX, GLT8D2, GMPR, GNE, GNLY

Column: aging-16-205711-s002.pdf-80-GNLY
Genes (7): GNLY, GOLM2, GOPC, GP1BA, GP2, GP6, GPA33

Column: aging-16-205711-s002.pdf-81-GPA33
Genes (5): GPA33, GPC1, GPC5, GPNMB, GPR37

Column: aging-16-205711-s002.pdf-82-GPR37
Genes (11): GPR37, GRAP2, GRK5, GRN, GRPEL1, GSAP, GSTA1, GSTA3, GSTP1, GUCA2A, GUSB

Column: aging-16-205711-s002.pdf-83-GUSB
Genes (6): GUSB, GYS1, GZMA, GZMB, GZMH, HAGH

Column: aging-16-205711-s002.pdf-84-HAO1
Genes (6): HAO1, HARS1, HAVCR1, HAVCR2, HBEGF, HBQ1

Column: aging-16-205711-s002.pdf-85-HBQ1
Genes (11): HBQ1, HCLS1, HDGF, HEBP1, HEXIM1, HGF, HGS, HLA-DRA, HLA-E, HMBS, HMOX1

Column: aging-16-205711-s002.pdf-86-HMOX2
Genes (10): HMOX2, HNMT, HNRNPK, HPCAL1, HPGDS, HS3ST3B1, HS6ST1, HSD11B1, HSPA1A, HSPB1

Column: aging-16-205711-s002.pdf-87-HSPB1
Genes (9): HSPB1, HSPB6, HSPG2, HTRA2, HYAL1, HYOU1, ICA1, ICAM1, ICAM2

Column: aging-16-205711-s002.pdf-88-ICAM2
Genes (5): ICAM2, ICAM3, ICAM4, ICAM5, ICOSLG

Column: aging-16-205711-s002.pdf-89-IDI2
Genes (9): IDI2, IDS, IDUA, IFNG, IFNGR1, IFNGR2, IFNL1, IFNLR1, IGF1R

Column: aging-16-205711-s002.pdf-90-IGF1R
Genes (11): IGF1R, IGF2R, IGFBP1, IGFBP2, IGFBP3, IGFBP4, IGFBP6, IGFBP7, IGFBPL1, IGSF3, IGSF8

Column: aging-16-205711-s002.pdf-91-IKBKG
Genes (6): IKZF2, IL10, IL10RA, IL10RB, IL11, IL12B

Column: aging-16-205711-s002.pdf-92-IL12RB1
Genes (11): IL12RB1, IL13, IL13RA1, IL15, IL15RA, IL16, IL17C, IL17D, IL17F, IL17RA, IL17RB

Column: aging-16-205711-s002.pdf-93-IL17RB
Genes (9): IL17RB, IL18, IL18BP, IL18R1, IL18RAP, IL19, IL1A, IL1B, IL1R1

Column: aging-16-205711-s002.pdf-94-IL1R1
Genes (6): IL1R1, IL1R2, IL1RAP, IL1RN, IL33R, IL36R

Column: aging-16-205711-s002.pdf-95-IL1RN
Genes (9): IL20RA, IL22RA1, IL2RA, IL32, IL33, IL34, IL3RA, IL4R, IL5RA

Column: aging-16-205711-s002.pdf-96-IL5RA
Genes (10): IL5RA, IL6, IL6R, IL6ST, IL7, IL7R, ILKAP, IMPA1, ING1, INHBC

Column: aging-16-205711-s002.pdf-97-INHBC
Genes (12): INHBC, INPP1, IPCEF1, IQGAP2, IRAG2, IRAK1, IRAK4, ISLR2, ISM1, ITGA11, ITGA5, ITGA6

Column: aging-16-205711-s002.pdf-98-ITGA6
Genes (8): ITGA6, ITGAM, ITGAV, ITGB1, ITGB1BP2, ITGB2, ITGB5, ITGB6

Column: aging-16-205711-s002.pdf-99-ITGB6
Genes (6): ITGB6, ITGB7, ITIH3, ITM2A, JAM2, JCHAIN

Column: aging-16-205711-s002.pdf-100-JCHAIN
Genes (7): JCHAIN, KAZALD1, KDR, KEL, KIFBP, KIR2DL3, KIR3DL1

Column: aging-16-205711-s002.pdf-101-KIR3DL1
Genes (5): KIR3DL1, KIRREL2, KIT, KITLG, KLB

Column: aging-16-205711-s002.pdf-102-KLB
Genes (7): KLB, KLK1, KLK10, KLK11, KLK12, KLK13, KLK14

Column: aging-16-205711-s002.pdf-103-KLK14
Genes (8): KLK14, KLK4, KLK6, KLK8, KLRB1, KLRD1, KRT18, KRT19

Column: aging-16-205711-s002.pdf-104-KRT19
Genes (9): KRT5, KYAT1, KYNU, L1CAM, LACTB2, LAG3, LAIR1, LAIR2, LAMA4

Column: aging-16-205711-s002.pdf-105-LAMA4
Genes (9): LAMA4, LAMP2, LAMP3, LAT, LAT2, LAYN, LBP, LBR, LCN2

Column: aging-16-205711-s002.pdf-106-LCN2
Genes (8): LCN2, LDLR, LEFTY2, LEP, LEPR, LGALS1, LGALS3, LGALS4

Column: aging-16-205711-s002.pdf-107-LGALS7_LGALS7B
Genes (7): LGALS8, LGALS9, LGMN, LHB, LHPP, LIFR, LILRA2

Column: aging-16-205711-s002.pdf-108-LILRA2
Genes (8): LILRA2, LILRA5, LILRB1, LILRB2, LILRB4, LILRB5, LPCAT2, LPL

Column: aging-16-205711-s002.pdf-109-LPL
Genes (6): LPL, LPO, LRIG1, LRP1, LRP11, LRPAP1

Column: aging-16-205711-s002.pdf-110-LRPAP1
Genes (8): LRPAP1, LRRC25, LRRN1, LSP1, LTA, LTA4H, LTBP2, LTBP3

Column: aging-16-205711-s002.pdf-111-LTBP3
Genes (7): LTBP3, LTBR, LXN, LY6D, LY75, LY9, LY96

Column: aging-16-205711-s002.pdf-112-LY96
Genes (9): LY96, LYAR, LYN, LYPD3, LYPD8, MAD1L1, MAGED1, MANF, MANSC1

Column: aging-16-205711-s002.pdf-113-MANSC1
Genes (8): MANSC1, MAP2K6, MAP3K5, MAP4K5, MAPK9, MARCO, MASP1, MATN2

Column: aging-16-205711-s002.pdf-114-MATN2
Genes (9): MATN2, MATN3, MAVS, MAX, MB, MCAM, MCFD2, MDGA1, MDK

Column: aging-16-205711-s002.pdf-115-MDK
Genes (5): MDK, MED18, MEGF10, MEGF9, MEP1B

Column: aging-16-205711-s002.pdf-117-MET
Genes (8): MET, METAP1D, METAP2, MFAP5, MFGE8, MGLL, MGMT, MIA

Column: aging-16-205711-s002.pdf-118-MICB_MICA
Genes (5): MIF, MILR1, MITD1, MLN, MME

Column: aging-16-205711-s002.pdf-119-MMP1
Genes (12): MMP1, MMP10, MMP12, MMP13, MMP3, MMP7, MMP8, MMP9, MNDA, MOG, MPHOSPH8, MPI

Column: aging-16-205711-s002.pdf-120-MPI
Genes (9): MPI, MPIG6B, MPO, MSLN, MSMB, MSR1, MSRA, MSTN, MUC13

Column: aging-16-205711-s002.pdf-121-MUC13
Genes (9): MUC13, MUC16, MVK, MYO9B, MYOC, MZB1, MZT1, NAAA, NADK

Column: aging-16-205711-s002.pdf-122-NADK
Genes (10): NADK, NBL1, NBN, NCAM1, NCAM2, NCAN, NCF2, NCK2, NCLN, NCR1

Column: aging-16-205711-s002.pdf-123-NCR1
Genes (6): NCR1, NCS1, NECTIN2, NECTIN4, NEFL, NELL1

Column: aging-16-205711-s002.pdf-124-NELL1
Genes (8): NELL1, NELL2, NFASC, NFATC1, NFATC3, NFKBIE, NID1, NID2

Column: aging-16-205711-s002.pdf-125-NID2
Genes (9): NID2, NINJ1, NME3, NMNAT1, NOMO1, NOS1, NOS3, NOTCH1, NOTCH3

Column: aging-16-205711-s002.pdf-126-NOTCH3
Genes (7): NOTCH3, NPDC1, NPPB, NPPC, NPTX1, NPTXR, NPY

Column: aging-16-205711-s002.pdf-127-NPY
Genes (9): NPY, NRCAM, NRP1, NRP2, NRTN, NSFL1C, NT5C3A, NT5E, NTF3

Column: aging-16-205711-s002.pdf-128-NTF3
Genes (10): NTF3, NTF4, NTRK2, NTRK3, NUB1, NUCB2, NUDC, NUDT2, NUDT5, OBP2B

Column: aging-16-205711-s002.pdf-129-OBP2B
Genes (9): OBP2B, ODAM, OGFR, OGN, OLR1, OMD, OMG, OPTC, OSCAR

Column: aging-16-205711-s002.pdf-130-OSM
Genes (12): OSM, OSMR, OXT, P4HB, PADI2, PADI4, PAEP, PAG1, PAK4, PAM, PAMR1, PAPPA

Column: aging-16-205711-s002.pdf-131-PAPPA
Genes (9): PAPPA, PARK7, PARP1, PBLD, PCDH1, PCDH17, PCOLCE, PCSK9, PDCD1

Column: aging-16-205711-s002.pdf-132-PDCD1
Genes (6): PDCD1, PDCD1LG2, PDCD5, PDCD6, PDGFA, PDGFB

Column: aging-16-205711-s002.pdf-133-PDGFB
Genes (9): PDGFB, PDGFC, PDGFRA, PDGFRB, PDLIM7, PEAR1, PEBP1, PECAM1, PFKFB2

Column: aging-16-205711-s002.pdf-134-PGF
Genes (10): PGF, PGLYRP1, PHOSPHO1, PI3, PIGR, PIK3AP1, PIK3IP1, PILRA, PILRB, PKLR

Column: aging-16-205711-s002.pdf-135-PKLR
Genes (5): PKLR, PLA2G10, PLA2G15, PLA2G1B, PLA2G2A

Column: aging-16-205711-s002.pdf-136-PLA2G2A
Genes (9): PLA2G4A, PLA2G7, PLAT, PLAU, PLAUR, PLIN1, PLIN3, PLPBP, PLTP

Column: aging-16-205711-s002.pdf-137-PLTP
Genes (9): PLTP, PLXDC1, PLXNA4, PLXNB2, PLXNB3, PM20D1, PMVK, PNLIPRP2, PNPT1

Column: aging-16-205711-s002.pdf-138-PODXL
Genes (13): PODXL, PODXL2, POLR2F, PON2, PON3, PPCDC, PPIB, PPME1, PPP1R12A, PPP1R2, PPP1R9B, PPP3R1, PPY

Column: aging-16-205711-s002.pdf-139-PPY
Genes (13): PPY, PRCP, PRDX1, PRDX3, PRDX5, PRDX6, PRELP, PRKAB1, PRKAR1A, PRKRA, PRL, PROC, PROK1

Column: aging-16-205711-s002.pdf-140-PROK1
Genes (6): PROK1, PRSS2, PRSS27, PRSS8, PRTFDC1, PRTG

Column: aging-16-205711-s002.pdf-141-PRTG
Genes (12): PRTG, PRTN3, PSG1, PSIP1, PSMD9, PSME1, PSME2, PSMG3, PSPN, PSRC1, PTGDS, PTH1R

Column: aging-16-205711-s002.pdf-142-PTH1R
Genes (10): PTK7, PTN, PTPN1, PTPN6, PTPRF, PTPRM, PTPRN2, PTPRS, PTS, PTX3

Column: aging-16-205711-s002.pdf-143-PTX3
Genes (15): PVALB, PVR, PXN, QDPR, QPCT, RAB6A, RABEPK, RABGAP1L, RAD23B, RARRES1, RARRES2, RASSF2, RBKS, RBP2, RBP5

Column: aging-16-205711-s002.pdf-144-RBP5
Genes (9): RCOR1, REG1A, REG1B, REG3A, REG4, RELT, REN, RET, RETN

Column: aging-16-205711-s002.pdf-145-RETN
Genes (9): RETN, RGMA, RGMB, RGS8, RHOC, RILP, RNASE3, RNASET2, ROBO1

Column: aging-16-205711-s002.pdf-146-ROBO1
Genes (8): ROBO1, ROBO2, ROR1, RP2, RRM2, RRM2B, RSPO1, RSPO3

Column: aging-16-205711-s002.pdf-147-RSPO3
Genes (13): RSPO3, RTBDN, RTN4R, RUVBL1, RWDD1, S100A11, S100A12, S100A16, S100A4, S100P, SAMD9L, SCAMP3, SCARA5

Column: aging-16-205711-s002.pdf-148-SCARB1
Genes (6): SCARB2, SCARF1, SCARF2, SCG2, SCG3, SCGB1A1

Column: aging-16-205711-s002.pdf-149-SCGB1A1
Genes (7): SCGB3A2, SCGN, SCLY, SCP2, SCRN1, SDC1, SDC4

Column: aging-16-205711-s002.pdf-150-SDC4
Genes (5): SDC4, SELE, SELP, SELPLG, SEMA3F

Column: aging-16-205711-s002.pdf-151-SEMA3F
Genes (7): SEMA3F, SEMA4C, SEMA4D, SEMA7A, SEPTIN9, SERPINA11, SERPINA12

Column: aging-16-205711-s002.pdf-152-SERPINA12
Genes (12): SERPINA9, SERPINB1, SERPINB5, SERPINB6, SERPINB8, SERPINB9, SERPINE1, SESTD1, SETMAR, SEZ6L, SEZ6L2, SF3B4

Column: aging-16-205711-s002.pdf-153-SF3B4
Genes (9): SFRP1, SFTPA1, SFTPA2, SFTPD, SH2B3, SH2D1A, SHMT1, SIAE, SIGLEC1

Column: aging-16-205711-s002.pdf-154-SIGLEC1
Genes (6): SIGLEC1, SIGLEC10, SIGLEC5, SIGLEC6, SIGLEC7, SIGLEC9

Column: aging-16-205711-s002.pdf-155-SIGLEC9
Genes (8): SIGLEC9, SIRPA, SIRPB1, SIRT2, SIT1, SKAP1, SKAP2, SLAMF1

Column: aging-16-205711-s002.pdf-156-SLAMF6
Genes (10): SLAMF6, SLAMF7, SLAMF8, SLC16A1, SLC27A4, SLC39A14, SLC39A5, SLIT2, SLITRK2, SLITRK6

Column: aging-16-205711-s002.pdf-157-SLITRK6
Genes (7): SLITRK6, SMAD1, SMAD5, SMOC1, SMOC2, SMPD1, SMPDL3A

Column: aging-16-205711-s002.pdf-158-SMPDL3A
Genes (10): SMPDL3A, SNAP23, SNAP29, SNCG, SNX9, SOD1, SOD2, SORCS2, SORD, SORT1

Column: aging-16-205711-s002.pdf-160-SPARCL1
Genes (8): SPARCL1, SPINK1, SPINK4, SPINK5, SPINK6, SPINT1, SPINT2, SPOCK1

Column: aging-16-205711-s002.pdf-161-SPOCK1
Genes (9): SPOCK1, SPON1, SPON2, SPP1, SPRY2, SRC, SRP14, SRPK2, SSC4D

Column: aging-16-205711-s002.pdf-162-SSC4D
Genes (8): SSC4D, SSC5D, ST3GAL1, ST6GAL1, STAMBP, STAT5B, STC1, STC2

Column: aging-16-205711-s002.pdf-163-STC2
Genes (14): STIP1, STK11, STK24, STK4, STX16, STX4, STX6, STX8, SUGT1, SULT1A1, SULT2A1, SUMF2, SUSD1, SUSD2

Column: aging-16-205711-s002.pdf-164-TACC3
Genes (11): TACC3, TACSTD2, TAFA5, TARBP2, TBC1D17, TBC1D23, TBC1D5, TBCB, TBCC, TBL1X, TCL1A

Column: aging-16-205711-s002.pdf-165-TCL1A
Genes (9): CRIPTO, TCL1A, TCN2, TDRKH, TEK, TFF1, TFF2, TFF3, TFPI

Column: aging-16-205711-s002.pdf-166-TFPI
Genes (6): TFPI, TFPI2, TFRC, TGFA, TGFB1, TGFBI

Column: aging-16-205711-s002.pdf-167-TGFBI
Genes (9): TGFBI, TGFBR2, TGFBR3, TGM2, THBD, THBS2, THBS4, THOP1, THPO

Column: aging-16-205711-s002.pdf-168-THPO
Genes (6): THPO, THY1, TIA1, TIE1, TIGAR, TIMD4

Column: aging-16-205711-s002.pdf-169-TIMD4
Genes (7): TIMD4, TIMP1, TIMP3, TIMP4, TINAGL1, TJAP1, TLR3

Column: aging-16-205711-s002.pdf-170-TLR3
Genes (7): TMPRSS15, TMPRSS5, TMSB10, TNC, TNF, TNFAIP8, TNFRSF10A

Column: aging-16-205711-s002.pdf-171-TNFRSF10A
Genes (7): TNFRSF10A, TNFRSF10B, TNFRSF10C, TNFRSF11A, TNFRSF11B, TNFRSF12A, TNFRSF13B

Column: aging-16-205711-s002.pdf-172-TNFRSF13B
Genes (7): TNFRSF13B, TNFRSF13C, TNFRSF14, TNFRSF19, TNFRSF1A, TNFRSF1B, TNFRSF21

Column: aging-16-205711-s002.pdf-173-TNFRSF21
Genes (8): TNFRSF21, TNFRSF4, TNFRSF6B, TNFRSF8, TNFRSF9, TNFSF10, TNFSF11, TNFSF12

Column: aging-16-205711-s002.pdf-174-TNFSF12
Genes (5): TNFSF12, TNFSF13, TNFSF13B, TNFSF14, TNR

Column: aging-16-205711-s002.pdf-175-TNR
Genes (9): TNXB, TP53, TP53INP1, TPMT, TPP1, TPPP3, TPSAB1, TRAF2, TREM2

Column: aging-16-205711-s002.pdf-176-TREM2
Genes (9): TREML2, TRIAP1, TRIM21, TRIM5, TSHB, TSPAN1, TST, TXLNA, TXNDC15

Column: aging-16-205711-s002.pdf-177-TXNDC15
Genes (8): TXNDC15, TXNDC5, TXNRD1, TYMP, TYRO3, UBAC1, ULBP2, UMOD

Column: aging-16-205711-s002.pdf-178-USO1
Genes (9): USO1, USP8, UXS1, VAMP5, VASH1, VASN, VAT1, VCAM1, VCAN

Column: aging-16-205711-s002.pdf-179-VCAN
Genes (5): VCAN, VEGFA, VEGFC, VEGFD, VMO1

Column: aging-16-205711-s002.pdf-180-VNN2
Genes (12): VNN2, VPS37A, VPS53, VSIG4, VSIR, VSTM1, VSTM2L, VTA1, VTCN1, VWA1, VWC2, VWF

Column: aging-16-205711-s002.pdf-181-VWF
Genes (10): VWF, WARS1, WAS, WASF1, WASF3, WFDC12, WFDC2, WFIKKN1, WFIKKN2, WIF1

Column: aging-16-205711-s002.pdf-182-WIF1
Genes (10): WIF1, WNT9A, WWP2, XCL1, XG, XPNPEP2, XRCC4, YES1, YTHDF3, ZBTB16

Column: aging-16-205711-s002.pdf-183-Protein
Genes (50): AARSD1, ABHD14B, ABL1, ACAA1, ACAN, ACE2, ACOX1, ACP5, ACP6, ACTA2, ACVRL1, ACY1, ADA, ADA2, ADAM15, ADAM22, ADAM23, ADAM8, ADAMTS13, ADAMTS15, ADAMTS16, ADAMTS8, ADGRB3, ADGRE2, ADGRE5, ADGRG1, ADGRG2, ADH4, AFP, AGER, AGR2, AGR3, AGRN, AGRP, AGXT, AHCY, AHSP, AIF1, AIFM1, AKR1B1, AKR1C4, AKT1S1, AKT3, ALCAM, ALDH1A1, ALDH3A1, ALPP, AMBP, AMIGO2, AMN

Column: aging-16-205711-s002.pdf-184-AMY2A
Genes (51): AMY2B, ANG, ANGPT1, ANGPT2, ANGPTL1, ANGPTL2, ANGPTL3, ANGPTL4, ANGPTL7, ANKRD54, ANPEP, ANXA11, ANXA3, ANXA4, ANXA5, AOC1, AOC3, APBB1IP, APEX1, APLP1, APOH, APOM, APP, APRT, AREG, ARG1, ARHGAP1, ARHGAP25, ARSA, ARSB, ART3, ARTN, ASAH2, ASGR1, ATF2, ATG4A, ATOX1, ATP5IF1, ATP6V1F, ATXN10, AXIN1, AXL, AZU1, B4GALT1, B4GAT1, BACH1, BAG3, BAIAP2, BAMBI, BANK1, BAX

Column: aging-16-205711-s002.pdf-185-BCAM
Genes (51): BCAN, BCL2L11, BCR, BGN, BID, BIN2, BIRC2, BLMH, BLVRB, BMP4, BMP6, BOC, BPIFB1, BRK1, BSG, BST1, BST2, BTC, BTN2A1, BTN3A2, C19orf12, C1QA, C1QTNF1, C2, C2CD2L, C4BPB, CA1, CA11, CA12, CA13, CA14, CA2, CA3, CA4, CA5A, CA6, CA9, CALB1, CALCA, CALCOCO1, CAMKK1, CANT1, CAPG, CARHSP1, CASP1, CASP10, CASP2, CASP3, CASP8, CBLIF, CBLN4

Column: aging-16-205711-s002.pdf-186-CC2D1A
Genes (51): CCDC80, CCL11, CCL13, CCL14, CCL15, CCL16, CCL17, CCL18, CCL19, CCL2, CCL20, CCL21, CCL22, CCL23, CCL24, CCL25, CCL26, CCL27, CCL28, CCL3, CCL4, CCL5, CCL7, CCL8, CCN1, CCN2, CCN3, CCN4, CCN5, CCS, CD109, CD14, CD160, CD163, CD164, CD177, CD1C, CD200, CD200R1, CD207, CD209, CD22, CD244, CD27, CD274, CD276, CD28, CD2AP, CD300C, CD300E, CD300LF

Column: aging-16-205711-s002.pdf-187-CD300LG
Genes (51): CD302, CD33, CD34, CD38, CD4, CD40, CD40LG, CD46, CD48, CD5, CD55, CD58, CD59, CD6, CD63, CD69, CD70, CD74, CD79B, CD83, CD84, CD8A, CD93, CD99, CD99L2, CDC27, CDC37, CDCP1, CDH1, CDH15, CDH17, CDH2, CDH3, CDH5, CDH6, CDHR1, CDHR2, CDHR5, CDKN1A, CDKN2D, CDNF, CDON, CDSN, CEACAM1, CEACAM21, CEACAM3, CEACAM5, CEACAM8, CEBPB, CELA3A, CEP20

Column: aging-16-205711-s002.pdf-188-CEP43
Genes (50): CEP85, CERT1, CES1, CES2, CES3, CETN2, CFC1, CGA, CGREF1, CHAC2, CHGB, CHI3L1, CHIT1, CHL1, CHMP1A, CHRDL1, CHRDL2, CIAPIN1, CKAP4, CLC, CLEC10A, CLEC11A, CLEC14A, CLEC1A, CLEC1B, CLEC4A, CLEC4C, CLEC4D, CLEC4G, CLEC5A, CLEC6A, CLEC7A, CLIP2, CLMP, CLPS, CLSPN, CLSTN2, CLTA, CLUL1, CNDP1, CNPY2, CNPY4, CNST, CNTN1, CNTN2, CNTN3, CNTN4, CNTN5, CNTNAP2, COL18A1

Column: aging-16-205711-s002.pdf-189-COL1A1
Genes (51): COL4A1, COL6A3, COL9A1, COLEC12, COMP, COMT, CORO1A, COX5B, CPA1, CPA2, CPB1, CPE, CPM, CPPED1, CPVL, CPXM1, CR2, CRACR2A, CRADD, CREG1, CRELD2, CRH, CRHBP, CRIM1, CRIP2, CRISP2, CRKL, CRLF1, CRNN, CRTAC1, CRTAM, CSF1, CSF2RA, CSF3, CST3, CST5, CST6, CST7, CTF1, CTRB1, CTRC, CTSB, CTSC, CTSD, CTSF, CTSH, CTSL, CTSO, CTSS, CTSV, CTSZ

Column: aging-16-205711-s002.pdf-190-CX3CL1
Genes (49): CXADR, CXCL1, CXCL10, CXCL11, CXCL12, CXCL13, CXCL14, CXCL16, CXCL17, CXCL3, CXCL5, CXCL6, CXCL8, CXCL9, DAB2, DAG1, DAPP1, DARS1, DBI, DBNL, DCBLD2, DCN, DCTN1, DCTN2, DCTPP1, DCXR, DDAH1, DDC, DDR1, DECR1, DFFA, DIABLO, DKK1, DKK3, DKK4, DKKL1, DLK1, DLL1, DNAJA2, DNAJB1, DNAJB8, DNER, DNMBP, DNPH1, DOK2, DPEP1, DPEP2, DPP10, RIGI

Column: aging-16-205711-s002.pdf-191-DPP4
Genes (50): DPP6, DPP7, DPT, DPY30, DRAXIN, DRG2, DSC2, DSG2, DSG3, DSG4, DTX3, DUSP3, EBAG9, ECE1, EDA2R, EDAR, EDIL3, EFEMP1, EFNA1, EFNA4, EGF, EGFL7, EGFR, EGLN1, EIF4B, EIF4G1, ELOA, ENAH, ENG, ENO1, ENO2, ENPP2, ENPP5, ENPP7, ENTPD2, ENTPD5, ENTPD6, EPCAM, EPHA1, EPHA2, EPHB4, EPHB6, EPO, EPS8L2, ERBB2, ERBB3, ERBB4, ERBIN, EREG, ERP44

Column: aging-16-205711-s002.pdf-192-ESAM
Genes (51): ESM1, EZR, F11R, F2R, F3, F7, F9, FABP1, FABP2, FABP4, FABP5, FABP6, FABP9, FADD, FAM3B, FAM3C, FAP, FAS, FASLG, FBP1, FCAR, FCER2, FCGR2A, FCGR2B, FCGR3B, FCN2, FCRL1, FCRL2, FCRL3, FCRL5, FCRL6, FCRLB, FEN1, FES, FETUB, FGF19, FGF2, FGF21, FGF23, FGF5, FGFBP1, FGFR2, FGR, FHIT, FIS1, FKBP1B, FKBP4, FKBP5, FLI1, FLRT2, FLT1

Column: aging-16-205711-s002.pdf-193-FLT3
Genes (50): FLT3LG, FLT4, FOLR1, FOLR2, FOLR3, FOXO1, FRZB, FST, FSTL3, FUCA1, FURIN, FUS, FUT8, FXN, FXYD5, FYB1, GAL, GALNT10, GALNT2, GALNT3, GALNT7, GAS6, GBP2, GBP4, GCG, GCNT1, GDF15, GDF2, GDNF, GFAP, GFER, GFRA1, GFRA2, GFRA3, GGH, GGT1, GGT5, GHRL, GKN1, GLB1, GLO1, GLOD4, GLRX, GLT8D2, GMPR, GNE, GNLY, GOLM2, GOPC, GP1BA

Column: aging-16-205711-s002.pdf-194-GP2
Genes (51): GP6, GPA33, GPC1, GPC5, GPNMB, GPR37, GRAP2, GRK5, GRN, GRPEL1, GSAP, GSTA1, GSTA3, GSTP1, GUCA2A, GUSB, GYS1, GZMA, GZMB, GZMH, HAGH, HAO1, HARS1, HAVCR1, HAVCR2, HBEGF, HBQ1, HCLS1, HDGF, HEBP1, HEXIM1, HGF, HGS, HLA-DRA, HLA-E, HMBS, HMOX1, HMOX2, HNMT, HNRNPK, HPGDS, HS3ST3B1, HS6ST1, HSD11B1, HSPA1A, HSPB1, HSPB6, HSPG2, HTRA2, HYAL1, HYOU1

Column: aging-16-205711-s002.pdf-195-ICA1
Genes (50): ICAM1, ICAM2, ICAM3, ICAM4, ICAM5, ICOSLG, IDI2, IDS, IDUA, IFNG, IFNGR1, IFNGR2, IFNL1, IFNLR1, IGF1R, IGF2R, IGFBP1, IGFBP2, IGFBP3, IGFBP4, IGFBP6, IGFBP7, IGFBPL1, IGSF3, IGSF8, IKBKG, IKZF2, IL10, IL10RA, IL10RB, IL11, IL12B, IL12RB1, IL13, IL13RA1, IL15, IL15RA, IL16, IL17C, IL17D, IL17F, IL17RA, IL17RB, IL18, IL18BP, IL18R1, IL18RAP, IL19, IL1A, IL1B

Column: aging-16-205711-s002.pdf-196-IL1R1
Genes (51): IL1R2, IL1RAP, IL1RN, IL20RA, IL22RA1, IL2RA, IL32, IL33, IL33R, IL34, IL36R, IL3RA, IL4R, IL5RA, IL6, IL6R, IL6ST, IL7, IL7R, ILKAP, IMPA1, ING1, INHBC, INPP1, IPCEF1, IQGAP2, IRAG2, IRAK1, ISLR2, ISM1, ITGA11, ITGA5, ITGA6, ITGAM, ITGAV, ITGB1, ITGB1BP2, ITGB2, ITGB5, ITGB6, ITGB7, ITIH3, ITM2A, JAM2, JCHAIN, KAZALD1, KDR, KEL, KIFBP, KIR2DL3, KIR3DL1

Column: aging-16-205711-s002.pdf-197-KIRREL2
Genes (50): KIT, KITLG, KLB, KLK1, KLK10, KLK11, KLK12, KLK13, KLK14, KLK4, KLK6, KLK8, KLRB1, KLRD1, KRT18, KRT19, KRT5, KYAT1, KYNU, L1CAM, LACTB2, LAG3, LAIR1, LAIR2, LAMA4, LAMP2, LAMP3, LAT, LAT2, LAYN, LBP, LBR, LCN2, LDLR, LEFTY2, LEP, LEPR, LGALS1, LGALS3, LGALS4, LGALS8, LGALS9, LGMN, LHB, LIFR, LILRA2, LILRA5, LILRB1, LILRB2, LILRB4

Column: aging-16-205711-s002.pdf-198-LILRB5
Genes (51): LPCAT2, LPL, LPO, LRIG1, LRP1, LRP11, LRPAP1, LRRC25, LRRN1, LSP1, LTA, LTA4H, LTBP2, LTBP3, LTBR, LXN, LY6D, LY75, LY9, LY96, LYAR, LYN, LYPD3, LYPD8, MAD1L1, MAGED1, MANF, MANSC1, MAP2K6, MAP3K5, MAP4K5, MAPK9, MARCO, MASP1, MATN2, MATN3, MAVS, MAX, MB, MCAM, MCFD2, MDGA1, MDK, MED18, MEGF10, MEGF9, MEP1B, MEPE, MERTK, MESD, MET

Column: aging-16-205711-s002.pdf-199-METAP1D
Genes (50): METAP2, MFAP5, MFGE8, MGLL, MGMT, MIA, MIF, MILR1, MITD1, MLN, MME, MMP1, MMP10, MMP12, MMP13, MMP3, MMP7, MMP8, MMP9, MNDA, MOG, MPHOSPH8, MPI, MPIG6B, MPO, MSLN, MSMB, MSR1, MSRA, MSTN, MUC13, MUC16, MYO9B, MYOC, MZB1, MZT1, NAAA, NADK, NBL1, NBN, NCAM1, NCAM2, NCAN, NCF2, NCK2, NCR1, NCS1, NECTIN2, NECTIN4, NEFL

Column: aging-16-205711-s002.pdf-200-NELL1
Genes (50): NELL2, NFASC, NFATC1, NFATC3, NFKBIE, NID1, NID2, NME3, NMNAT1, NOMO1, NOS1, NOS3, NOTCH1, NOTCH3, NPDC1, NPPB, NPPC, NPTX1, NPTXR, NPY, NRCAM, NRP1, NRP2, NRTN, NSFL1C, NT5C3A, NT5E, NTF3, NTF4, NTRK2, NTRK3, NUB1, NUCB2, NUDC, NUDT2, NUDT5, OBP2B, ODAM, OGFR, OGN, OLR1, OMD, OMG, OPTC, OSCAR, OSM, OSMR, OXT, P4HB, PADI2

Column: aging-16-205711-s002.pdf-201-PADI4
Genes (51): PAEP, PAG1, PAK4, PAM, PAMR1, PAPPA, PARK7, PARP1, PBLD, PCDH1, PCDH17, PCOLCE, PCSK9, PDCD1, PDCD1LG2, PDCD5, PDCD6, PDGFA, PDGFB, PDGFC, PDGFRA, PDGFRB, PDLIM7, PEAR1, PEBP1, PECAM1, PFKFB2, PGF, PGLYRP1, PI3, PIGR, PIK3AP1, PIK3IP1, PILRA, PILRB, PKLR, PLA2G10, PLA2G15, PLA2G1B, PLA2G2A, PLA2G4A, PLA2G7, PLAT, PLAU, PLAUR, PLIN1, PLIN3, PLPBP, PLTP, PLXDC1, PLXNA4

Column: aging-16-205711-s002.pdf-202-PLXNB2
Genes (51): PLXNB3, PM20D1, PMVK, PNLIPRP2, PNPT1, PODXL, PODXL2, POLR2F, PON2, PON3, PPCDC, PPIB, PPME1, PPP1R12A, PPP1R2, PPP1R9B, PPP3R1, PPY, PRCP, PRDX1, PRDX3, PRDX5, PRDX6, PRELP, PRKAB1, PRKAR1A, PRKRA, PRL, PROC, PROK1, PRSS2, PRSS27, PRSS8, PRTFDC1, PRTG, PRTN3, PSG1, PSIP1, PSME1, PSME2, PSMG3, PSPN, PSRC1, PTGDS, PTN, PTPN1, PTPN6, PTPRF, PTPRM, PTPRN2, PTPRS
